Paper: PMC12162309
Gene lists read by software from the paper's tables and supplementary files (Rummagene). Names were converted to human gene symbols, whatever the organism studied; row order is not kept.

Column: DataSheet2.csv--TMED2
Genes (299): ACBD3 ACLY ACP1 ACTR2 AGPS AIDA ALG10 ALG8 AMMECR1L ANAPC1 ANKIB1 AP3M1 API5 APPBP2 ARCN1 ARFGEF1 ARL1 ASB7 ATF1 ATF2 ATF6 ATP6V0A2 AZIN1 BAZ2A BBS10 BPNT2 BPTF BRAP BTBD1 C2CD3 C5orf22 CALU CAND1 CANX CAPN7 CAPRIN1 CCAR1 CCDC47 CCNT1 CCT2 CDC27 CDC73 CDK12 CEBPZ CELF1 CEP295 CKAP5 CLTC CNOT11 CNOT2 COG5 COIL COPA COPB1 COPB2 COX11 CPD DAG1 DDB1 DDX1 DDX18 DDX23 DDX52 DENR DHX40 DHX57 DHX9 DNAJC10 DNAJC14 DPY19L4 DYNC1I2 EDEM3 EIF2AK1 EIF2AK3 ELOVL5 EP400 EPRS1 ERGIC2 ERLEC1 ESCO1 ESF1 FAM120A FBXO11 FBXO28 FBXW8 FKTN FNDC3B GALNT7 GATC GCN1 GFPT1 GGCX GGNBP2 GIGYF2 GNS GOLGA3 GOLGA5 GOLT1B GORASP2 GOSR1 GTF2H2C GTF2H3 HELZ HMGXB4 HNRNPU HSP90B1 HSPA13 HSPA5 HYOU1 IARS2 IBTK IDE IFT81 INTS2 INTS8 IPO7 IPO8 IREB2 ITGB1 KDELR2 KPNB1 KRR1 LAMC1 LARP4 LCLAT1 LEMD3 LIG3 LMAN1 LMBR1 LRRC59 M6PR MAGT1 MAPKAPK5 MBTPS2 MCFD2 MED1 MED13 METAP2 MLEC MOB1A MON2 MORF4L2 MPHOSPH9 MRPL19 MRPL42 MRPS35 MSH2 MTDH MTMR2 MTNAP1 NAA25 NAA35 NARS2 NBAS NCBP1 NIPA2 NIPBL NOL11 NUFIP2 NUP107 NUP160 ORC4 OSBP OSBPL8 P4HB PAPOLA PARG PARPBP PCNX4 PCYOX1 PDIA4 PDIA6 PGM3 PLEKHA3 PMM2 POFUT1 PPAT PPHLN1 PPIG PPP1CC PPP1R12A PPP6R3 PRDM4 PRDX3 PRKRA PRPF40A PSME3 PUS7L PWP1 RAB1A RANBP2 RAP1B RBM12 RCN2 RDX RHOT1 RIF1 RNF34 RO60 RPAP3 RPN2 RSF1 SART3 SBNO1 SCAF11 SCYL2 SEC23B SEC23IP SEC24D SEL1L SEPTIN2 SF3B1 SLC11A2 SLC15A4 SLC25A13 SLC30A1 SLC30A5 SLC30A6 SLC39A9 SLC67A2 SMG8 SPOPL SPRING1 SPTY2D1 SRGAP1 SRP72 SRPRA SRSF9 SSB SSR1 SSR3 STAU1 STRAP STT3A STT3B SURF4 SUZ12 TAOK1 TASOR2 TBCEL TBL2 TCEA1 TDG TFAM TFB2M TFCP2 TGOLN2 TLK2 TM9SF2 TM9SF3 TMBIM6 TMED10 TMEM131 TMEM181 TMEM182 TMEM248 TMEM263 TMF1 TNPO1 TPR TRAM1 TRIP11 TRPM7 TRRAP TSLIG2 TSN TTC17 TTC21B TUG1 TWF1 UBE4A UBXN4 UEVLD UGGT1 UNC50 UTP20 VEZT VIRMA VPS35 WAPL WASHC4 XPO1 XPOT XRN2 YIPF6 YTHDF3 ZC3H15 ZFR ZMPSTE24 ZMYM4 ZNF12 ZNF140 ZNF143 ZNF146 ZNF281 ZNF507 ZNF664 ZNF92 ZW10
